Source: Rummagene, which extracts columns of genes from supplementary tables. Genes are given as human symbols even where the study used another organism, and not in the table's order.

Genes (7): SIRT3, SIRT5, SIRT1, SIRT7, SIRT2, SIRT4, SIRT6
Column: fnagi-14-845330.nxml--Unnamed_0
Caption: involved in a variety of cellular metabolic processes through the deacetylation of target proteins (**Table 1**)  Properties and functions of SIRT famliy related with agingSIRT1SIRT2SIRT3SIRT4SIRT5SIRT6SIRT7

Paper: PMC9124796
